Gene lists read by software from the paper's tables and supplementary files (Rummagene). Names were converted to human gene symbols, whatever the organism studied; row order is not kept.

Genes (12): ARHGAP4, CD8A, CDC7, CFLAR, CLASP1, DCC, DDR1, DMPK, EDA, EEF1D, EIF4A2, EPB41
Column: mmc1.docx-1-Gene_Symbol
Caption: Supplementary Table 1. Steroid resistant asthmatics. Nine subjects with severe steroid resistant asthma were enrolled (7 women, mean age 50.2 ± 9.6 years) and 4 subjects with steroid sensitive asthma were enrolled (3 women, mean age 69 ± 10.1 years). Pre and post bronchodilator spirometry testing was available for six of the steroid resistant asthmatics and 3 of the steroid sensitive asthmatics and is shown in the table.Supplementary Table 2. Microarray-identified alternative splicing events altered in asthma and further tested in quantitative RT-PCR assays. Four additional alternative splicing events identified in microarray experiments were not tested further, because there were no homologous alternative splicing events in the human genes: calpastatin (CAST), E2F transcription factor 1 (E2F1), doublecortin-like kinase 1 (DCLK1), and CD33 antigen (CD33)

Paper: PMC4535947
